Paper: PMC11335517
Gene lists read by software from the paper's tables and supplementary files (Rummagene). Names were converted to human gene symbols, whatever the organism studied; row order is not kept.

Column: Datasheet1.docx-5-Gene
Genes (9): ACTA2 GAPDH GUSB IL6 MMP2 POSTN PPIA SLC2A1 THY1
